Source: Rummagene, which extracts columns of genes from supplementary tables. Genes are given as human symbols even where the study used another organism, and not in the table's order.

Genes (145): RGL2, GNA12, TRIB1, HHLA2, LPCAT1, LMO4, LHFPL2, PRCP, PAK1, RBM47, GRB7, WIPI2, CYFIP2, DOCK2, INPP5A, LPP, IL10, TRAF6, KCNMA1, INPP5K, ITGB1, SNX29, TLR8, BACH2, SORL1, CACNA1D, CDKAL1, LRP5, IL1A, AP3S2, AIM2, KSR1, ADRB2, DAG1, ETNK1, DTNBP1, LIPA, NCAM1, KDR, CUX1, TRRAP, PTPRG, TGFBR1, PHLPP1, MAP3K20, TAF5L, ZNF264, LMTK2, ST6GALNAC3, AUH, RAC1, LY86, LAMB1, PCNX2, RAP2A, MED12L, MBP, FLT3, CPNE3, FHIT, DIP2C, CYTH1, ABCG1, FGR, EBF1, ATP8B4, ANKS1A, SGK1, CD6, FGGY, ACVR1, PPARG, FCER2, CASQ2, RIN2, PLXNB2, NPR2, MAD1L1, ELMO1, CACNB2, PEPD, INPP5D, GOLGA3, IL31RA, ST3GAL4, BLK, WAS, IFNGR2, TCF7L2, PAN3, ITPR1, GTPBP4, BLNK, ADAP1, MEFV, VGLL4, EFNB2, RAPGEF3, SSBP3, ATP10A, FER, MAEA, CD36, PRKN, USP10, PTPN12, ETV6, GCNT2, SMAD3, EIPR1, DOCK5, GP1BA, PFKP, NFIC, GPD2, FGF17, ADAM10, INPP4A, SLCO3A1, FCER1G, NCK1, PLD1, SLC27A1, DUSP10, CCR1, GPER1, FNDC3B, SEMA4B, RBMX, PRKCE, GPAM, RAB40B, FOXP1, TAOK3, MICAL2, CUBN, PTEN, REEP5, WDR49, PEX5L, FES, GALNTL6, NLRC3, FAR1, BCL2
Column: 13148_2022_1307_MOESM4_ESM.docx-0-Supplementary_Table_3_DML_GO_Analysis_4
Caption: storage, regulation of arterial blood pressure, etc. (Fig. 1c; full list in Additional file **4**)  Additional file 4: Table S3. Gene ontology analysis of differentially methylated loci

Paper: PMC9295496
